Paper: PMC13182687
Gene lists read by software from the paper's tables and supplementary files (Rummagene). Names were converted to human gene symbols, whatever the organism studied; row order is not kept.

Column: v1.xml-Table_1-RTL_family
Genes (11): RTL3, RTL9, RTL8A, RTL6, PEG10, RTL4, RTL5, RTL8C, RTL8B, LDOC1, RTL1

Column: v1.xml-Table_1-SIRH_family
Genes (10): RTL5, RTL9, RTL8C, RTL8A, RTL4, RTL6, LDOC1, RTL3, RTL1, RTL8B

Column: v1.xml-Table_1-Other_names
Genes (6): RTL3, RTL5, LDOC1, RTL9, RTL6, RTL4
